Source: Rummagene, which extracts columns of genes from supplementary tables. Genes are given as human symbols even where the study used another organism, and not in the table's order.

Genes (741): AHR AHRR AIRE ALX1 ALX3 ALX4 AR ARID2 ARID3A ARID3B ARID3C ARID5A ARID5B ARNT ARNT2 ARX ASCL1 ASCL2 ATF1 ATF2 ATF3 ATF4 ATF5 ATF6 ATF6B ATF7 ATOH1 ATOH7 ATOH8 BACH1 BACH2 BARHL1 BARHL2 BARX1 BARX2 BATF BATF3 BBX BCL11A BCL11B BCL6 BCL6B BHLHA15 BHLHE22 BHLHE23 BHLHE40 BHLHE41 BMAL1 BMAL2 BPTF BRCA1 BSX CBFB CDC5L CDX1 CDX2 CDX4 CEBPB CEBPD CEBPE CEBPG CEBPZ CENPB CIC CLOCK CREB1 CREB3 CREB3L1 CREB3L2 CREB3L3 CREB3L4 CREB5 CREM CRX CTCF CTCFL CUX1 CUX2 CXXC1 DBP DBX2 DDIT3 DLX1 DLX2 DLX3 DLX4 DLX5 DLX6 DMBX1 DMRT1 DMRT2 DMRT3 DMRTA2 DMRTC2 DNMT1 DPRX DRGX DUXA E2F1 E2F2 E2F3 E2F4 E2F5 E2F6 E2F7 E2F8 E4F1 EBF1 EGR1 EGR2 EGR3 EGR4 EHF ELF1 ELF2 ELF3 ELF4 ELF5 ELK1 ELK3 ELK4 EMX1 EMX2 EN1 EN2 ENO1 EOMES EP300 EPAS1 ERF ERG ESR1 ESR2 ESRRA ESRRB ESRRG ESX1 ETS1 ETS2 ETV1 ETV2 ETV3 ETV4 ETV5 ETV6 ETV7 EVX1 EVX2 FERD3L FEV FEZF2 FIGLA FLI1 FOS FOSB FOSL1 FOSL2 FOXA1 FOXA2 FOXA3 FOXB1 FOXB2 FOXC1 FOXC2 FOXD2 FOXD3 FOXD4 FOXD4L1 FOXD4L3 FOXD4L5 FOXD4L6 FOXE1 FOXE3 FOXF1 FOXF2 FOXG1 FOXH1 FOXI1 FOXI2 FOXJ1 FOXJ2 FOXJ3 FOXK1 FOXK2 FOXL1 FOXL2 FOXM1 FOXN2 FOXN3 FOXO1 FOXO3 FOXO4 FOXP1 FOXP2 FOXP3 FOXP4 FOXQ1 FOXS1 FUBP1 GABPA GATA1 GATA2 GATA3 GATA4 GATA5 GBX1 GBX2 GCM1 GCM2 GFI1 GFI1B GLI1 GLI2 GLI3 GLIS1 GLIS2 GMEB1 GMEB2 GRHL1 GSC GSC2 GSX1 GSX2 HAND1 HBP1 HDX HES1 HES2 HES4 HES5 HES7 HESX1 HEY1 HEY2 HEYL HHEX HIC1 HIC2 HIF1A HINFP HIVEP1 HIVEP2 HIVEP3 HLF HLX HMBOX1 HMG20B HMGA1 HMGA2 HMX1 HMX2 HMX3 HNF1B HNF4A HNF4G HOMEZ HOXA1 HOXA13 HOXA2 HOXA3 HOXA4 HOXA5 HOXA6 HOXA7 HOXA9 HOXB1 HOXB13 HOXB2 HOXB3 HOXB4 HOXB5 HOXB6 HOXB7 HOXB8 HOXB9 HOXC10 HOXC11 HOXC12 HOXC5 HOXC6 HOXC8 HOXC9 HOXD1 HOXD10 HOXD11 HOXD12 HOXD13 HOXD3 HOXD4 HOXD8 HOXD9 HSF1 HSF2 HSF4 ID1 ID2 ID3 ID4 IKZF1 IKZF4 INSM1 IRF1 IRF2 IRF3 IRF4 IRF5 IRF6 IRF7 IRF8 IRF9 IRX1 IRX2 IRX3 IRX4 IRX5 IRX6 ISL1 ISL2 ISX JDP2 JUN JUNB JUND KDM2B KLF1 KLF10 KLF11 KLF12 KLF13 KLF14 KLF15 KLF16 KLF2 KLF3 KLF4 KLF5 KLF6 KLF7 KLF8 KLF9 LCOR LEF1 LHX1 LHX2 LHX3 LHX5 LHX6 LHX8 LHX9 LIN54 LMO2 LMX1A LMX1B LYL1 MAF MAFA MAFB MAFF MAFK MAX MAZ MBD2 MECOM MECP2 MEF2A MEF2B MEF2C MEF2D MEIS1 MEIS2 MEIS3 MEOX1 MEOX2 MESP1 MESP2 MGA MITF MIXL1 MLX MLXIP MLXIPL MNT MNX1 MSX1 MSX2 MTF1 MXI1 MYB MYBL1 MYBL2 MYC MYCN MYF5 MYF6 MYOD1 MYOG MYPOP NAIF1 NANOG NEUROD1 NEUROD2 NEUROD4 NEUROD6 NEUROG1 NEUROG2 NEUROG3 NFAT5 NFATC1 NFATC2 NFATC3 NFATC4 NFE2 NFE2L1 NFE2L2 NFE2L3 NFIA NFIB NFIC NFIL3 NFIX NFKB1 NFKB2 NFYA NFYB NHLH1 NHLH2 NOBOX NOTO NPAS1 NPAS2 NPAS3 NPAS4 NR0B1 NR1D1 NR1D2 NR1H2 NR1H3 NR1H4 NR1I2 NR1I3 NR2C1 NR2C2 NR2E1 NR2E3 NR2F1 NR2F6 NR3C1 NR3C2 NR4A1 NR4A2 NR4A3 NR5A1 NR5A2 NR6A1 NRF1 NRL OLIG1 OLIG2 OLIG3 ONECUT1 ONECUT2 ONECUT3 OSR1 OSR2 OTP OTX1 OTX2 OVOL1 PATZ1 PAX1 PAX2 PAX3 PAX4 PAX5 PAX7 PAX8 PAX9 PBX1 PBX2 PBX3 PBX4 PDX1 PHOX2A PHOX2B PITX1 PITX2 PITX3 PKNOX1 PKNOX2 PLAG1 PLAGL1 POU1F1 POU2F1 POU2F2 POU2F3 POU3F1 POU3F2 POU3F3 POU3F4 POU4F1 POU4F2 POU4F3 POU5F1 POU5F1B POU6F1 POU6F2 PPARA PPARD PPARG PRDM1 PRDM16 PRDM4 PROP1 PROX1 PRRX1 PRRX2 PTF1A PURA RARA RARB RARG RAX RAX2 RBPJ REL RELA RELB REST RFX1 RFX2 RFX3 RFX4 RFX5 RFX6 RFX7 RFX8 RHOXF1 RORA RORB RORC RREB1 RUNX2 RUNX3 RXRA RXRB RXRG SCRT1 SCRT2 SHOX2 SIM1 SIM2 SIX1 SIX2 SIX3 SIX4 SIX5 SIX6 SMAD1 SMAD2 SMAD3 SMAD4 SMAD9 SMARCC1 SMARCC2 SNAI1 SNAI2 SNAI3 SOHLH2 SOX1 SOX10 SOX11 SOX12 SOX13 SOX14 SOX15 SOX17 SOX18 SOX2 SOX21 SOX3 SOX30 SOX4 SOX5 SOX6 SOX7 SOX8 SOX9 SP1 SP2 SP3 SP4 SP5 SP6 SP7 SP8 SP9 SPDEF SPI1 SPIB SPIC SPZ1 SREBF1 SREBF2 SRF STAT1 STAT2 STAT3 STAT4 STAT5A STAT5B STAT6 TAL1 TAL2 TBP TBPL2 TBR1 TBX1 TBX10 TBX15 TBX18 TBX19 TBX2 TBX20 TBX21 TBX22 TBX3 TBX4 TCF12 TCF15 TCF21 TCF23 TCF3 TCF4 TCF7 TCF7L1 TCF7L2 TCFL5 TEAD1 TEAD3 TEAD4 TEF TERF2 TET1 TFAP2B TFAP2C TFAP2D TFAP2E TFAP4 TFCP2 TFCP2L1 TFDP1 TFDP2 TFDP3 TFE3 TFEB TFEC TGIF1 TGIF2-RAB5IF TGIF2LX THAP1 THRA THRB TLX1 TLX2 TLX3 TOPORS TP53 TP63 TP73 TWIST1 TWIST2 UBP1 UNCX USF1 USF2 VAX1 VAX2 VDR VENTX VSX1 VSX2 VTN XBP1 YBX1 YBX2 YY1 YY2 ZBTB1 ZBTB12 ZBTB3 ZBTB33 ZBTB4 ZBTB42 ZBTB47 ZBTB49 ZBTB6 ZBTB7A ZBTB7B ZBTB7C ZFHX2 ZFHX3 ZFP42 ZHX1 ZIC1 ZIC2 ZIC3 ZIC4 ZIC5 ZKSCAN1 ZKSCAN3 ZKSCAN4 ZNF143 ZNF148 ZNF202 ZNF219 ZNF232 ZNF263 ZNF274 ZNF281 ZNF282 ZNF333 ZNF35 ZNF350 ZNF354C ZNF384 ZNF410 ZNF423 ZNF524 ZNF589 ZNF652 ZNF683 ZNF691 ZNF713 ZNF740 ZNF75A ZNF75D ZNF76 ZNF784 ZSCAN10 ZSCAN16 ZSCAN4
Column: 41588_2021_790_MOESM3_ESM.xlsx-SupTable_4_-_Cor_Deviation_GS-Unnamed_1
Caption: benchmark the performance of ArchR, we collected three diverse publicly available datasets (Supplementary Table **1**)  Supplementary Tables 1–5

Paper: PMC8012210
